Paper: PMC6981271
Gene lists read by software from the paper's tables and supplementary files (Rummagene). Names were converted to human gene symbols, whatever the organism studied; row order is not kept.

Column: 41419_2020_2255_MOESM2_ESM.xlsx-Hoja1-Unnamed_5
Caption: separation of retinal homogenates from wt and rd3/rd3 mice at p30 in linear pH 3–**1**  Supplementary Table 1
Genes (471): PPP1CB RPLP0 PALMD COX4I1 RPS2 ARPC2 MARCKS SLC16A1 ATAT1 KRT71 TUBB PCMTD2 RPL24 UQCRFS1 SAP18 PSMD9 RPS9 CAMK2B COXFA4 STRAP NDUFA8 NDUFS1 H2AZ1 RHO RAB1B RBBP4 RPS27 LSM14A UNC119 ATP5F1A SSB KRT79 RPL36A TUBB2B ATP5MF KRT25 HSP90AA1 YWHAQ ATP5ME PGAM1 HMGB1 SCCPDH DBNL UQCC2 DYNLRB1 ATP1A2 HSPB8 NDUFA9 LASP1 MDH2 CBR4 RPL11 TAGLN3 NEFM HSPB6 DES MYO1C ENO3 SFXN1 ALB RPL17 SKP1 SRSF3 NOP16 LIN7A H2AC20 KRT27 CRYAA MRPL11 KRT17 NDUFAB1 GTF2F1 FABP5 GLI2 RTCA RPL37A HSPA5 SLC2A1 TSC22D1 H2AZ2 RPS26 NDUFS3 SV2A C1QBP RBM14 NUDT21 TUFM CKB GNAT1 TFF2 H2BC15 MDH1 HSPA1L RPL27A UPRT DPYSL2 LIN7C CFAP36 SLC27A1 GNB2 TUBA8 RPS12 SLC25A22 VAPA TUBB3 COX6B1 RPS11 HSBP1 YWHAB ARF1 CTNNA1 RPS3 SNCB NDUFS6 DNAJA2 CRYAB H3-5 CALB2 ACTA2 RPS25 PABPC1 VDAC2 COL1A1 RDH12 SLC1A3 SH3BGRL3 SOD1 HNRNPA2B1 GSN UQCRC2 GRK1 RAB3A BAIAP2 NAP1L1 KRT28 SNX3 NEFL HNRNPA1 ARPC3 EFHD2 HSP90AB1 RPLP2 AP2B1 KRT40 PYM1 H3-3A KRT72 TPI1 DYNLL2 AMOTL1 RPL23 ATP1A1 MRPL12 VDAC1 PFKL EEF1A1 ARPC5L BASP1 RP1 PRPS1 KRT14 MYL3 RPS29 CTNNB1 NPM1 RNF126 ENO1 SRSF1 RPS3A KRT8 MYH10 SLC25A3 SUCLG1 VPS4B EPB41L5 CAPZA1 CETN2 PRKAR2A KIF2A TPM3 ACTR2 CNBP ARPC5 CSRP2 MAP4 HBB KRT80 RPL28 CFL1 ACTR3 RAN HAX1 UACA HACD3 GNAO1 ACTN1 SCN2A EEF1A2 HSPA8 CDH2 GOT2 RPS5 RPL5 RPL10 ACTL6B VGF GBA1 PSMC4 MYL12B C12orf57 RPL12 NDUFA6 MYL6 GLUL CHCHD6 PPP1CA PPP1CC ATP5PF MRPL14 HNRNPF TUBA4A PDZD11 YWHAH PFKM PRKCA SNU13 KRT73 KRT75 NDUFV2 GABARAPL2 PRKCB RGR ACTN2 HSPD1 UBC NTPCR SLC25A4 CLTC PDLIM2 VIM MAPT SVIL CRX ATP5F1B PCBP1 ATP5F1C RPS15A ACTA1 COX6A1 ALYREF COX5A CHCHD3 DCTN2 DNAJB4 ATP5F1D HOMER1 TOLLIP PDC YWHAZ CHTOP PSMC5 FAM32A CAPZA2 IDH3A YWHAG MRPL33 JCAD CORO2A PRPH RPL18A PCMT1 TPM1 GUCA1B RPS27A ERH KRT78 CFL2 HSPB1 RPL30 DNM1 SH3BGRL2 MFAP1 PPA1 LRRFIP2 MYL1 ACTN4 YBX1 CALD1 ACAD8 RPL10L RPS23 DNAJB6 LDHA TIMM50 AK4 CALB1 H2BC12 SSBP1 UQCRB UQCRQ GNAT3 NDUFA12 DDAH1 RPL9 SRSF6 ATP6V1G1 RPS17 H1-1 RPS19 HSPA2 DMTN RPS15 UBB TMOD1 RAE1 RPL6 PYCR3 ATP6V1A KRT35 GFAP ADGRL3 CEP43 ACTG1 RPL31 CRABP1 COX5B HP1BP3 CLTA IFT43 YWHAE MPP1 HNRNPK CTBP2 CLTB HNRNPH2 CSRP1 SFXN3 MTFR1L PPIA HSPE1 SYP BAG2 SLC25A11 FGB GUCY2D SRSF2 PGK1 RPS20 RLBP1 ATP5PD CAPZB PLPP2 ARPC4 ARF3 OPN1LW ATP1B2 H1-3 ARL3 PSPC1 ACOT9 GAPDH PBXIP1 RPS10 RPS18 RBM4 CALU RPL26 TPM2 MLLT11 SFN GNB1 RPL13 SLC25A5 TUBA1C CAMK2D H1-2 GLUD1 ARF4 CLU ARPC1A RCVRN UQCRC1 PRDX2 RPS24 RPS8 KRT5 KRT74 DHRS7B SYT1 PCBP4 ACTN3 VDAC3 RPL14 NAP1L4 HSPA1A KRT10 SLC25A6 CNN3 NACA ACTB TUBA1A HSPA9 SAG PSIP1 SRSF7 TUBB4A PEBP1 PPIB DNAJA1 PRDX6 SNRPD2 ATP5PO IST1 DYNLL1 MEST RPS7 OAT HSPA1B RPLP1 CDK5 ATP5PB JAKMIP1 PRKRA NDUFS4 RBP3 FUS PYCR2 RPL4 NDUFA7 RPL8 NAPA PPP2R1A TWF1 EFHD1 TFAM GNAI1 RPS16 RPL27 EPB41 TUBB6 MVP HDGF MYO1A CPSF6 KRT7 INA RBBP7 SYN1 NDUFB4 GNAT2 UBA52 PTGES3 SNAP25 TUBB4B H2AJ JUP RPS13 IDH3B RPL38 PRDX1 KRT19 NDUFA10 ACTG2 MYL9 CA2 MAPRE2 NDUFS5 RPL7A RPL23A LDHB ACTC1

Column: 41419_2020_2255_MOESM2_ESM.xlsx-Hoja1-Unnamed_69
Caption: separation of retinal homogenates from wt and rd3/rd3 mice at p30 in linear pH 3–**1**  Supplementary Table 1
Genes (32): RPL31 YWHAG YWHAH SOD1 NDUFV2 ENO3 ENO1 SCN2A SFN YWHAB YWHAE MAPT YWHAQ PRDX6 GLUL ATP5PD STRAP HSPB8 COX5A PGK1 HSP90AA1 RBBP4 HSP90AB1 ATP6V1G1 YWHAZ SNU13 PSPC1 RLBP1 KRT78 PBXIP1 DDAH1 LDHB
